Source: Rummagene, which extracts columns of genes from supplementary tables. Genes are given as human symbols even where the study used another organism, and not in the table's order.

Genes (49): GALNT1, VSNL1, INSYN1, HDAC4, CHST11, ACVR2A, SAPCD1, ECHS1, UTP6, RBMS3, VCF1, TNS1, LARP7, HAPLN1, SLC38A3, NEUROD1, PPP2R1B, RPL24, ANK3, SNAP25, UBN1, PPM1H, PPP3R1, TAP2, GLRX, RTN1, PLCH1, AIF1L, LIG3, WNK4, MDGA2, RYR2, MTMR2, RALY, HSDL2, H1-1, ARGLU1, NTM, DENND5B, TMEM243, ARHGEF12, PPP4R4, CLTC, RBM4B, DPF3, CADPS, CD46, ATP5MG, SRSF1
Column: DataSheet_1.xlsx-C_macropomum_64trans_DE-Gene
Caption: indicated. On the right is the transcript annotation according to best BLAST hit (see **Table S8.xlsx**)  Click here for additional data file

Genes (23): DENND5B, AIF1L, ARGLU1, LIG3, PPM1H, UTP6, CADPS, ANK3, INSYN1, ECHS1, PPP2R1B, ACVR2A, MDGA2, CLTC, MTMR2, VSNL1, RYR2, SLC38A3, CHST11, TMEM243, SRSF1, RBMS3, ARHGEF12
Column: DataSheet_1.xlsx-EI_Up-DTE-Gene_ID
Caption: indicated. On the right is the transcript annotation according to best BLAST hit (see **Table S8.xlsx**)  Click here for additional data file

Genes (30): RTN1, NTM, AIF1L, MTMR2, GALNT1, HSDL2, LARP7, TNS1, NEUROD1, RALY, CD46, SNAP25, CTDSP2, DPF3, HAPLN1, HDAC4, RPL24, TAP2, RBM4B, UBN1, WNK4, PPP3R1, MAPKBP1, H1-1, SAPCD1, PPP4R4, PLCH1, SLC38A3, GLRX, VCF1
Column: DataSheet_1.xlsx-EE_Up-DTE-Gene
Caption: indicated. On the right is the transcript annotation according to best BLAST hit (see **Table S8.xlsx**)  Click here for additional data file

Paper: PMC7303308
